Paper: PMC3644282 (part 10 of 13)
Gene lists read by software from the paper's tables and supplementary files (Rummagene). Names were converted to human gene symbols, whatever the organism studied; row order is not kept.

Column: 1471-2164-14-110-S3.xls-Contextual_Gene_Set_TCGA-GBM-SPDEF
Caption: to immune systems, as the 10 most statistically significant annotations are listed in Table **3**  Additional file 3supplementary_data.xls, 3406K  Click here for file
Genes (77): AANAT, ABHD14A, ACBD4, ADRM1, ANKS3, APBB1IP, BCLAF1, BICDL1, BIRC7, BNC2, CALML4, CCDC57, CCL13, CDON, CLDN12, CSK, CTR9, CYB5R4, CYP1A2, DCLRE1C, DNAJA2, EFHB, EPHB2, ESRRG, FBXO6, FZD6, GART, GLYCTK, HSFX1, INPP1, KCND2, KCND3, KDM3B, KHSRP, KIR2DS1, KLRC2, LELP1, MAZ, MIB1, MINPP1, MLLT1, MYO10, MYOM3, NSUN2, NXNL1, OAZ2, PCM1, PDE7A, PHOSPHO2, PHTF2, PIWIL2, RBMS1, RCAN3, RGS2, RNF14, SH3BP5L, SIN3B, SLC17A3, SMPDL3B, STRADA, SULT1E1, SUN3, SYNE3, TAF2, TBL1X, TCERG1, TGDS, TMEM86A, TOMM20L, TOMM5, TRAK1, TTC1, UPK3B, WDR25, YTHDC2, ZNF324, ZNF445

Column: 1471-2164-14-110-S3.xls-Contextual_Gene_Set_TCGA-GBM-Unnamed_46
Caption: to immune systems, as the 10 most statistically significant annotations are listed in Table **3**  Additional file 3supplementary_data.xls, 3406K  Click here for file
Genes (75): ABCC8, ACAD9, ADAM10, ADH4, BRCA1, BRSK2, C1orf210, C22orf31, CATSPERQ, CDA, CEP85L, CKS2, CMBL, CNGA4, COL12A1, COX18, CRYBA1, DHRS7, DHX33, DYNLRB2, ECHDC1, EXOC7, FBL, FBXL16, FCGR1A, FOSL2, FOXO4, GPR153, HDAC2, HSD17B14, KITLG, KLF16, LSS, MAFA, MCM4, METRNL, MFAP3L, MISP, MRPS23, MUC5B, MYO15B, MYO16, NAV1, NFAM1, NIPBL, NSRP1, OR52D1, OSTF1, PCP2, PDE6G, PICK1, PIGZ, PLCD3, PRSS21, RAB34, RUNDC1, SCRN1, SGMS1, SLC25A43, SLC35H1, SOX10, SSH3, SUGP2, SURF1, TECTB, TNRC6C, TOP1, TRMT112, UBXN2A, UGT2B11, ULK4, VSIG2, XCL1, YIF1B, ZNF507

Column: 1471-2164-14-110-S3.xls-Contextual_Gene_Set_TCGA-GBM-Unnamed_47
Caption: to immune systems, as the 10 most statistically significant annotations are listed in Table **3**  Additional file 3supplementary_data.xls, 3406K  Click here for file
Genes (82): ACHE, ACP2, ADCK1, ANK2, ANKRD45, AZU1, B3GALT4, BARX2, C11orf16, C20orf141, CBLC, CCDC124, CD80, CDC123, CENATAC, CGN, CHERP, CHRNB2, CKS2, CLEC16A, CNIH1, COMMD8, CRB3, CRX, DNAJC19, DPH2, DYNLRB2, ECHDC1, EPS8L2, FABP5, FBXO42, FBXW2, FCN2, GNAI3, GPATCH1, GSDMC, HEXB, HIF3A, IBTK, IDUA, KAT6A, KCTD19, L3MBTL1, LEMD3, LGI4, LPAR4, LRRC75B, MRPS26, MTERF3, MYCBP, MYOD1, NALF2, NPAP1, OR52I2, PASK, PERM1, PHKA2, PLS1, POLE, PSMC5, RANBP17, RASD1, RNFT2, SAMD3, SAMM50, SCYL2, SERPINB13, SHANK2, SHARPIN, SMIM19, SRGAP3, STAT2, TBCB, TM9SF4, TP53BP2, TSNARE1, TSSK4, VPS37A, WDSUB1, ZBTB11, ZNF221, ZNF264

Column: 1471-2164-14-110-S3.xls-Contextual_Gene_Set_TCGA-GBM-Unnamed_48
Caption: to immune systems, as the 10 most statistically significant annotations are listed in Table **3**  Additional file 3supplementary_data.xls, 3406K  Click here for file
Genes (75): ACOT6, ADM2, ALPP, ANKRA2, APOC3, ARRDC5, ASIC1, ATP5PF, B3GALNT1, BPTF, C22orf15, CBY2, CENPN, CLCN6, COMMD3, COX19, CPQ, DGCR2, DIRAS3, DKK2, DNAH2, DPH3, ELOA, EXOC7, FBXL20, GABRB1, GDF2, GNAI3, GPRC5B, HERC2, HFE, HIF3A, HLCS, JAK1, KDM2A, KHDRBS1, KIF11, LLPH, LNPK, LTA, MAD2L1BP, MRPS12, MSH2, MTCL2, MTSS2, MYO16, NEK1, NPFFR2, OAZ2, OPRL1, OSBPL5, OXER1, PABPC1, POU5F1B, PPARG, PUF60, RBM22, SAC3D1, SDCBP, SGSM2, SH2B1, SLC35A5, SOAT2, SPATC1L, SPCS1, STARD9, TMEM38A, TNRC6C, TRAPPC8, TXNIP, VKORC1L1, VWF, WRNIP1, YY1, ZCWPW1

Column: 1471-2164-14-110-S3.xls-Contextual_Gene_Set_TCGA-GBM-Unnamed_49
Caption: to immune systems, as the 10 most statistically significant annotations are listed in Table **3**  Additional file 3supplementary_data.xls, 3406K  Click here for file
Genes (73): ABCC6, ACSM2B, ADCK2, AKR1C8, AMY2A, ANAPC16, AOC2, ARL5B, ARPC3, ASGR2, ASPSCR1, ATRN, BAALC, CCDC7, CCNP, COL5A3, COLEC11, CSNK1E, DNHD1, DPH3, EIF2B3, EIF3M, ENTPD5, FAM91A1, FANCL, FLRT1, FXR1, GARNL3, GPT2, HMX2, IL17RC, IL20, KDM5D, KGD4, KIF1A, KIR3DL3, KLHL23, LCN1, LHFPL3, LIPH, MFF, MRPL27, MRPL3, NEK1, NSUN2, NUBP1, NUDT5, OSTC, POLE, POLR3D, PRKCH, RFWD3, RNF151, RPL41, RRM1, S100G, SBF2, SLC25A19, SMPDL3B, SSB, SSH1, STRADA, SUPT16H, SURF1, SYVN1, TAS2R16, TM9SF4, TMPRSS4, TOR2A, TSPO, UTP14A, ZCCHC24, ZNF24

Column: 1471-2164-14-110-S3.xls-Contextual_Gene_Set_TCGA-GBM-Unnamed_50
Caption: to immune systems, as the 10 most statistically significant annotations are listed in Table **3**  Additional file 3supplementary_data.xls, 3406K  Click here for file
Genes (76): ABHD2, ADD2, ADRB2, AFAP1, AFP, APLP2, ATRN, BIVM, CD52, CILP2, CLDN12, CORO1B, CTLA4, CYP2D7, DEAF1, DNAJB11, EIF2S3, FCSK, FGF9, FOSL2, GLYATL1, GNA13, GSTA4, HSPB9, KCTD8, KDR, LTAP1, MIEF1, MISP, MLH3, MMADHC, MORC1, MRPL27, MS4A12, NAGPA, NDUFA13, NR0B2, OR10A7, OR51L1, OR6V1, OTOR, PC, PCIF1, PCP2, PDGFA, PFKFB1, PHF21A, PLAAT3, PLS3, PPARG, PPIL4, PPP2R5A, PTCH1, RANBP17, RDH8, RHOXF2B, RPRML, SENP8, SERGEF, SH3D19, SLC30A7, SLC39A13, SMPD1, SOX5, SPDL1, STAU1, TBC1D31, TBL1X, TFB2M, TMEM126B, TRAPPC5, VPS13B, XRCC2, ZGPAT, ZMAT5, ZNF766

Column: 1471-2164-14-110-S3.xls-Contextual_Gene_Set_TCGA-GBM-Unnamed_51
Caption: to immune systems, as the 10 most statistically significant annotations are listed in Table **3**  Additional file 3supplementary_data.xls, 3406K  Click here for file
Genes (74): ABHD2, ACAD9, ADAM19, ALDH18A1, ALX4, APEX2, ARNT2, ASCC1, B3GNT3, C8A, CAB39, CCDC174, CCL1, CD52, CENATAC, CEP76, CEP85L, CLEC16A, COL11A2, COLGALT1, DLL4, DUSP9, ERICH3, FAH, FOXK2, FRMPD3, FSHB, GGCX, H2AJ, IL15RA, ITIH3, KCNT2, LENG8, MAD2L1BP, MAGEA10, MFN2, MRPS15, MYL10, NEU4, OPA3, ORC6, PDE8A, PDZD7, PNRC2, PPL, RAX2, RBM12, RNF144A, RNFT2, SAC3D1, SFT2D1, SIN3B, SLC17A1, SLITRK2, SMARCA4, SMC3, SOX18, SPANXD, SPMIP9, SPR, STOM, TAS2R42, TBL1Y, TBXA2R, TGFBRAP1, TIFA, TNPO2, TSPAN11, TTC39B, ULBP1, VKORC1L1, ZCCHC9, ZNF500, ZNF566

Column: 1471-2164-14-110-S3.xls-Contextual_Gene_Set_TCGA-GBM-Unnamed_52
Caption: to immune systems, as the 10 most statistically significant annotations are listed in Table **3**  Additional file 3supplementary_data.xls, 3406K  Click here for file
Genes (75): ADAMTSL5, ADGRG3, ALKBH8, ANGPT4, ASB3, ATF2, ATG4B, B3GALNT1, B3GALT6, BOP1, BSND, CABP2, CACNB4, CCT2, CENPN, CILK1, CLCN7, COG5, CPN1, CYB5R2, CYB5R4, DEDD, DENND3, DICER1, DRG1, EDEM3, EFS, ENPP6, FARP1, FUCA1, GLYR1, HAX1, IRF8, KIF1C, KIF4B, KRTAP10-10, KSR1, MAPK10, MLH3, MRGPRX3, MRPL49, NACA, NDUFB7, OR56A3, ORC5, OSBPL5, OXER1, PACSIN3, PBX4, PEMT, PGC, PIGB, PLCE1, RHOV, RNLS, RPS7, SERGEF, SLC7A13, SOX10, SPDYA, SPINK2, SPRR1A, SPRY4, SRD5A3, TEPSIN, TGS1, TMEM145, TNFRSF14, TRIP11, TRIP12, TSC22D4, TUBA1A, UXT, ZDHHC19, ZNF250

Column: 1471-2164-14-110-S3.xls-Contextual_Gene_Set_TCGA-GBM-Unnamed_53
Caption: to immune systems, as the 10 most statistically significant annotations are listed in Table **3**  Additional file 3supplementary_data.xls, 3406K  Click here for file
Genes (75): ACSM2B, ADD3, ANKRA2, ANKRD1, AQP2, ARHGEF15, C1orf116, CCDC22, CCDC34, CCNF, CD59, CHERP, CLEC16A, COQ8B, CRK, CSPP1, DNAI7, DNMT3L, DPP7, DRAM1, DST, EPN2, FAM174C, FAM199X, FBLN5, FBXO17, FCRL4, FUT6, FXYD1, GPATCH1, IKZF3, ISM2, KIF20A, KLF1, KLF16, L1TD1, LRRC34, LSS, LTC4S, MAGEC1, MANEA, MAP3K3, MISP, MOB1B, NGLY1, NTPCR, NUB1, OR8G1, ORC1, PCDHGC4, PDILT, PRSS8, PURG, RFWD3, RNF14, RNF141, RSAD1, SFI1, SIK2, SPEG, STRIP1, SYCN, TGFBR2, TMEM14B, TNFRSF8, TUBA1A, TUT7, UTS2, WAS, WWOX, YAF2, YTHDC2, ZNF18, ZNF217, ZNF33A

Column: 1471-2164-14-110-S3.xls-Contextual_Gene_Set_TCGA-GBM-Unnamed_54
Caption: to immune systems, as the 10 most statistically significant annotations are listed in Table **3**  Additional file 3supplementary_data.xls, 3406K  Click here for file
Genes (76): ABI1, AGRP, ALG13, ANAPC13, AQP10, B3GNT3, BET1L, C6orf89, CALHM3, CCAR1, CCAR2, CCS, CD34, CDHR2, CETN3, CHDH, CYP24A1, CYP2S1, DAZAP2, DHX58, DRAM2, EPG5, FAM117A, FBXO32, GLP2R, GPATCH1, GRM3, HNF1A, HNRNPH3, IDUA, IL33, KDM1B, KLC3, LCE1D, LDHB, LONP1, LRATD1, MAGEC1, MAN2A1, MISP, MRPL11, NDC1, NEK7, NTPCR, NUDT5, PDZD11, PIK3R6, POP7, PRDM15, PRMT6, PTGR1, RBM12B, REN, RPRD2, SCYL3, SGSM2, SHPRH, SLC39A13, SNX27, SOAT2, SOX5, SSTR5, SUGP2, TAF1B, TCF19, TEFM, TICRR, TIMCC, TMEM132B, TRAPPC14, TRAPPC6A, TRIP12, TSNARE1, VASH1, WNT1, ZNF444

Column: 1471-2164-14-110-S3.xls-Contextual_Gene_Set_TCGA-GBM-Unnamed_55
Caption: to immune systems, as the 10 most statistically significant annotations are listed in Table **3**  Additional file 3supplementary_data.xls, 3406K  Click here for file
Genes (69): ACER1, ADHFE1, ANKHD1, ANKS4B, ARIH1, BEND7, C3orf18, CDH4, CFAP70, CHAC1, CHRNB2, CRYL1, DHRS2, DPP3, DUSP21, ELAVL4, FAH, FANCB, FBXL20, FGB, FGFR1, GIPR, GLRA1, HINT3, HSPA9, IL17RE, JOSD2, KDM4B, KDM5D, KITLG, MOGS, NPBWR2, NUDT8, OR10A7, OR8B8, ORC6, PARP15, PHF20L1, PICK1, PLAGL2, POP7, PRDX6, PRUNE1, RAB3IP, RABEP2, RFNG, RNFT2, RPS21, SCN2B, SIN3B, SMARCA4, SMPD3, SNRNP25, SNX18, SOX8, SPATA32, TCF4, TM2D2, TMEM132B, TOPBP1, TSPEAR, TST, TTC32, UBE2Q2, ZC3H8, ZFAND2A, ZGPAT, ZNF445, ZNF514

Column: 1471-2164-14-110-S3.xls-Contextual_Gene_Set_TCGA-GBM-Unnamed_56
Caption: to immune systems, as the 10 most statistically significant annotations are listed in Table **3**  Additional file 3supplementary_data.xls, 3406K  Click here for file
Genes (75): ACADS, ARPC1A, ATP6V1E2, B3GALT6, CDKN2AIP, CELF3, CEP164, CEP85L, COP1, CTH, D2HGDH, DAB2, DDX27, DEFA6, EPB42, EXOC3L4, EXOSC2, FBXO32, FBXO8, FEM1B, GH2, GJC1, GTF3C5, HELQ, HERC2, IFT140, ITGB6, IWS1, KIAA1549, KIF27, LAD1, MACROH2A2, MEIS1, MON1B, MPG, MPIG6B, MTA1, NIF3L1, NSUN3, OBP2B, OTOP2, OXER1, PARD3, PDE8A, PEDS1, PHLDA3, PLA2G2D, PMPCA, PPIH, PPP1R8, PPP2R3C, PRRG4, RAB1B, RAB2B, RAB38, RIPK4, RSBN1, S100A12, SCML1, SF3B2, SLC43A1, SMG1, SOX8, SRF, TCF19, TFB2M, TMEM94, TTC22, UBE2Q2, UPK3B, VPS37A, WFDC8, YIPF6, ZCCHC9, ZNF35

Column: 1471-2164-14-110-S3.xls-Contextual_Gene_Set_TCGA-GBM-Unnamed_57
Caption: to immune systems, as the 10 most statistically significant annotations are listed in Table **3**  Additional file 3supplementary_data.xls, 3406K  Click here for file
Genes (72): ADAMTSL5, ADGRG7, ADSS1, ALDH18A1, ARL5B, ARPC1A, ATP10B, BARX2, BCAP31, C1QTNF2, CABP2, CAST, CCM2L, CGA, CHMP6, CKS2, CTXN1, DEUP1, DNTTIP1, DUOXA1, EPHX2, ETNK1, EVPL, FBXL16, FBXO17, FBXO6, FGFR3, FOXJ3, GGT6, GIN1, GPA33, IK, IQCN, KCNH8, MAVS, MCM10, MED13L, MOB4, MRGPRE, MYO15B, NID2, NR0B2, OR51I2, PCCA, PHGDH, PNRC2, RAD1, RAD54L2, REX1BD, RHBDF2, RNF141, SEC24B, SHISA4, SIN3B, SLC52A2, SNRPA1, STARD4, STXBP3, SUPT16H, TBC1D8, TMCO6, TMEM18, TP73, TRIM33, TRMO, UPF3B, WNT11, ZCCHC24, ZMAT1, ZNF778, ZNF81, ZPBP2

Column: 1471-2164-14-110-S3.xls-Contextual_Gene_Set_TCGA-GBM-Unnamed_58
Caption: to immune systems, as the 10 most statistically significant annotations are listed in Table **3**  Additional file 3supplementary_data.xls, 3406K  Click here for file
Genes (73): ACAA2, APOA2, ARFGAP3, BBS1, BIRC7, BRCA2, BRCC3, BSPRY, CALHM3, CCAR1, CD274, CLASP2, CLEC4C, CLPX, CPS1, CRTAC1, DCLK2, DHH, DRC5, ELP1, FAM43A, FAM89B, FAP, FCRL4, FLOT2, FTL, GCNT3, GNRH2, HCN3, HERPUD1, HOXD8, ITPRIP, KCNJ6, KCTD19, KDF1, LPAR4, LRRC75B, MND1, MRPL22, MTCL2, NBEAL1, NDUFB5, NPAS3, NR0B2, NT5M, NTS, OR10A7, OSBPL5, PASK, PRLHR, RAB21, RARRES1, RBM17, RBX1, REX1BD, S100G, SCYL3, SGSM2, SLC10A6, SLC25A40, SLC34A1, SLC39A11, SON, SPMIP3, SPTSSB, TMA7, TNFAIP3, TSPAN14, UBTD1, UNC119, ZNF33A, ZNF512B, ZNF566

Column: 1471-2164-14-110-S3.xls-Contextual_Gene_Set_TCGA-GBM-Unnamed_59
Caption: to immune systems, as the 10 most statistically significant annotations are listed in Table **3**  Additional file 3supplementary_data.xls, 3406K  Click here for file
Genes (69): ACMSD, ADGRG3, ALPL, AMD1, AMELY, ANXA2, APOBEC3A, ATP8B2, C11orf16, CABS1, CAMK2N2, CAMKV, CASP8AP2, CBR1, CCDC32, CDC14B, CELA2A, CNTROB, COX18, CTNND1, DNHD1, ELK4, ENTPD2, GABBR1, GIPC3, GJC1, GPR141, HMGN5, HMX2, KAZALD1, KCTD6, KIF11, KIF23, LACRT, LAMTOR5, LCE3B, LINGO4, LSS, MAGEA8, MAP3K3, MARCKSL1, NKPD1, NLRC5, ORC1, ORM2, ORMDL1, PARVB, PI4K2B, PKP1, POLR2A, PRAC1, RNF14, RPS17, RRN3, SDF2, SPIB, SPR, SUPT20H, SUPT4H1, SZT2, TJP2, TOP1, TRMO, TSPYL4, UGCG, UXT, WNK3, YIPF1, ZNF507

Column: 1471-2164-14-110-S3.xls-Contextual_Gene_Set_TCGA-GBM-Unnamed_60
Caption: to immune systems, as the 10 most statistically significant annotations are listed in Table **3**  Additional file 3supplementary_data.xls, 3406K  Click here for file
Genes (73): ADGRA1, ADH4, AGO2, ARPP19, ASXL1, ATP1B3, C5orf24, CASP14, CD244, CDC25A, CELF2, CTDNEP1, DHX33, DNAJB5, ELMOD2, EMD, FAM181A, FHL5, GFRA3, GLCCI1, GPATCH1, GPR173, HARS2, IFIT1B, IGF1, KAT7, KITLG, KLK8, KLRK1, LALBA, LATS1, LMF2, LONP1, LRRC37B, MAP3K15, MMD2, MOGS, MPZL3, MRPL11, MRPS31, MTPAP, NANOG, NDUFA7, NIT1, NPFFR1, PCDHGA7, PNKD, PXMP4, RAB6A, REN, RNF212, SAP30BP, SDC4, SH2B1, SLC25A40, SPATA22, STAMBP, STRIP1, TCERG1, TFPI, THAP1, THYN1, TICRR, TLN2, TNIP2, TNS3, TOP3A, TRAM1, TTLL6, USP11, USP53, ZBTB14, ZNRF2

Column: 1471-2164-14-110-S3.xls-Contextual_Gene_Set_TCGA-GBM-Unnamed_61
Caption: to immune systems, as the 10 most statistically significant annotations are listed in Table **3**  Additional file 3supplementary_data.xls, 3406K  Click here for file
Genes (70): AGO2, AIMP2, ANO8, ARHGAP32, ARHGEF5, ARL4C, ASB3, B3GALT2, BFSP1, CD7, CDAN1, CELF3, CMBL, COMMD3, CPN2, CRB3, CSTF3, CYP2F1, DHX36, DNAJB2, DYRK2, E2F3, EIF2B5, FAP, FAR1, FBXW2, GJB3, GPR153, GPR21, HNRNPH3, HOXB9, JHY, KDF1, KIR3DL3, LRMDA, MAT1A, MYCBP, NFATC2IP, NFU1, OPHN1, OPLAH, OR2G2, OR52E8, OR5C1, PIN4, POGK, POU2F1, POU5F1, PRKAB2, RBPJL, RNF14, RNFT2, SCRN1, SEC14L2, SLC22A25, SPATS1, SPNS3, TBX6, TCERG1, TCIRG1, TJP3, TOPBP1, TSN, VSIG2, YBX3, ZFAND2A, ZMYM4, ZNF143, ZNF607, ZNF786

Column: 1471-2164-14-110-S3.xls-Contextual_Gene_Set_TCGA-GBM-Unnamed_62
Caption: to immune systems, as the 10 most statistically significant annotations are listed in Table **3**  Additional file 3supplementary_data.xls, 3406K  Click here for file
Genes (70): AADAC, ADSS1, ANKRD13B, ARHGEF7, ATF2, ATP6V1G2, ATXN2L, CBR1, CDAN1, CDC45, CDCA8, CEP295, CPLX4, DKK4, DNAJB2, FANCL, FEN1, FGF21, GCDH, GOLGA1, HAPLN4, HERPUD1, HNRNPDL, HP1BP3, HPN, INKA1, KCTD10, KIAA1549, KIAA1614, LLPH, LTK, MAP4K5, MICOS13, MMP8, MYL9, MYO10, NFAM1, OCIAD2, ORM2, OXER1, PADI1, PGBD1, PIK3R2, POU5F1B, PPIH, PRDM7, PRPSAP2, RBM17, RPL41, RRM2B, SLC22A7, SLC35E1, SLC7A6, SMIM11, SMPDL3B, SPP2, TAF15, TBXT, TCEA3, TM9SF4, TNFRSF18, TOR2A, TP73, TSR1, UBL5, ZBTB40, ZFP30, ZNF221, ZNF33B, ZPBP2

Column: 1471-2164-14-110-S3.xls-Contextual_Gene_Set_TCGA-GBM-Unnamed_63
Caption: to immune systems, as the 10 most statistically significant annotations are listed in Table **3**  Additional file 3supplementary_data.xls, 3406K  Click here for file
Genes (70): ABCA9, ANKRD36B, AP1M2, ARL2, ARPC3, ARRDC1, ATAT1, ATP6V1G2, C12orf60, CFAP52, CLASP2, CLCN6, DDX42, DPH5, DUSP6, DZANK1, EEF1AKMT1, EIF2S2, FANCB, FBXO6, GGT7, GPR101, IL17RC, INTS2, KATNBL1, KDELR2, KIAA0319L, KIR2DS4, KLK14, KLRC3, KRTAP13-3, LACRT, LELP1, LINGO4, LTB4R, LYZL2, MCM4, MED24, MFSD12, MICOS13, MINDY2, MISP, MOSPD1, MRGPRX3, MYL10, NBEAL2, NECTIN1, NECTIN4, NME1, OAZ2, OR6V1, PAK4, PDK4, PFN1, PLAGL2, PLEKHA5, RAB11FIP1, RNF151, RNF182, SDS, SLC30A1, SLC36A4, SLC37A3, SLC6A18, SMAD2, SMARCA4, SMC3, TNK2, USF3, XDH

Column: 1471-2164-14-110-S3.xls-Contextual_Gene_Set_TCGA-GBM-Unnamed_64
Caption: to immune systems, as the 10 most statistically significant annotations are listed in Table **3**  Additional file 3supplementary_data.xls, 3406K  Click here for file
Genes (68): ADGRA3, AGBL3, AKR1C8, AMY2B, ATXN2L, BCL2L1, BSND, C8A, CDK5RAP2, CFAP20, CLDN15, COX19, DEXI, DKK2, DLAT, DMC1, DNHD1, EFEMP2, ELP6, FKBP11, HELLS, HMGN5, HSPB1, IL18R1, IL37, INSRR, INTS3, KCNN2, KHSRP, KLHL23, KLK11, LACTB, LGI4, MAP6, MAPKAPK2, MOGAT1, MRPS11, MT2A, NOM1, OR12D3, PALM, PDE4C, PIAS3, PIGH, POGZ, POLB, PRRC2A, RANGRF, RNASEH1, RWDD3, S1PR2, SCML2, SEC63, SFXN3, SRCIN1, SRP19, STAU1, SUSD5, SUV39H2, TFF1, TMEM126B, TOX3, TP53AIP1, UBE2C, VTI1A, WDR45B, ZNF263, ZNF672

Column: 1471-2164-14-110-S3.xls-Contextual_Gene_Set_TCGA-GBM-Unnamed_65
Caption: to immune systems, as the 10 most statistically significant annotations are listed in Table **3**  Additional file 3supplementary_data.xls, 3406K  Click here for file
Genes (71): ACSBG2, AIMP1, ALG11, ALKBH8, AOAH, AP3D1, ASCC3, B3GALT6, BBS1, BRD1, CAMKV, CDKN3, CLEC16A, CLMB, COX18, CRX, CRYBG2, CWC27, CYP1A1, DHX16, DIAPH2, DTX3, EAF1, EEF1B2, EVI2A, HSFX1, JHY, JOSD2, KLHL23, KRTAP15-1, LHFPL2, MAGI1, MCM10, MCRS1, MTARC2, MYOM3, NANOGP8, NAV1, NBR1, NIF3L1, OAZ2, OR6M1, ORAI2, OXER1, PADI3, PANX1, PARP15, PASK, PCSK7, PIWIL4, PLP2, PNKP, PTGER4, RAB43, RAD54L, RNF20, SETD6, SH2D3A, SLX4, STK11IP, TAS1R3, TRPV1, TSKS, TTLL6, TUBB8, VXN, WDR62, WFDC11, YIF1B, ZFAND2A, ZNF486

Column: 1471-2164-14-110-S3.xls-Contextual_Gene_Set_TCGA-GBM-Unnamed_66
Caption: to immune systems, as the 10 most statistically significant annotations are listed in Table **3**  Additional file 3supplementary_data.xls, 3406K  Click here for file
Genes (69): ACAP1, ACSBG2, ACSM2B, ACVR2B, ALPP, ANAPC1, ANGEL2, APLF, APOA5, ARMC12, ARPC3, ASCC1, ATP5PF, BID, BPIFB3, C20orf144, CCDC77, CDC42BPG, CEP112, CGA, CHID1, CLK4, CNOT4, COMMD3, CTU1, DDX54, DUSP9, FAAP24, FAM174C, GSK3B, HIPK2, IDUA, KAT7, LMX1A, LRRC57, MRAP, MRPL34, MSL3, MUC7, MYO15B, NAAA, NACA2, NFE2, NSUN2, OLIG2, OR1E2, OSTF1, PAAF1, PGD, PKLR, PLD4, POGLUT3, PRODH2, PRPF6, RIOK2, RNF20, SACK1F, SAMD7, SLC30A7, SMYD4, SPEG, TASOR, TIPRL, TNRC6A, TRIM62, ZMIZ2, ZNF423, ZNF711, ZRANB2

Column: 1471-2164-14-110-S3.xls-Contextual_Gene_Set_TCGA-GBM-Unnamed_67
Caption: to immune systems, as the 10 most statistically significant annotations are listed in Table **3**  Additional file 3supplementary_data.xls, 3406K  Click here for file
Genes (62): ADAMTS3, ADARB2, ANGPT4, BEX3, BRCA2, C5orf15, CABP2, CALHM2, CCDC112, CCNP, CSNK2A3, CYP1A1, DDX27, EIF2S3, ENPP6, FOXRED2, GATA4, IFIT5, IFT20, IL1A, KANK3, KIF1C, LRRC39, MAGEA3, MICALL2, MLH3, MRPL27, NEUROG3, NHLH2, NHLRC2, NOG, OR7C2, OR7E24, OR8B8, PARN, PCDHA1, PRAME, PTGFR, PTPN2, RNFT2, S100P, SEMA6D, SETD9, SF3B2, SKIC2, SLC10A1, SLC20A2, SLC39A5, SMPD2, SNAPC3, SNRPA1, SNX3, SRD5A2, SYT12, TCEAL4, TFB2M, TLR10, TMEM92, TMPRSS6, TPT1, UBE2T, ZNF132

Column: 1471-2164-14-110-S3.xls-Contextual_Gene_Set_TCGA-GBM-Unnamed_68
Caption: to immune systems, as the 10 most statistically significant annotations are listed in Table **3**  Additional file 3supplementary_data.xls, 3406K  Click here for file
Genes (67): ACSM3, ADM2, ALDH9A1, AMMECR1L, ANKLE1, AQP10, ARL4A, ARPC3, ASB3, ATAT1, B3GNT7, C1orf116, CENPE, CLYBL, CREB3L3, CSTF3, DNAI7, DNAJB5, EIF2B3, ELOA, ERCC1, FAM3B, FOXJ3, FSHR, HMCES, KANSL1, KLHL17, LRRC8A, LSS, MARCKSL1, MARVELD1, MND1, MRE11, NDUFA2, NDUFB11, OPA3, OR6A2, PIERCE1, PLEKHF1, RAB11FIP1, RAB2B, RNASEH1, RNFT2, RPL41, RTN4RL2, SACK1H, SERPINA4, SLC24A3, SLC28A1, SMOC1, SMPD2, SMPD4, SRF, STEAP1, SUSD3, TACC3, TCEA3, TCEAL6, TCF7L2, TCHH, TMEM101, TSLIG1, TTC21A, TUBB8, VPS13D, XCL1, ZNF512B

Column: 1471-2164-14-110-S3.xls-Contextual_Gene_Set_TCGA-GBM-Unnamed_69
Caption: to immune systems, as the 10 most statistically significant annotations are listed in Table **3**  Additional file 3supplementary_data.xls, 3406K  Click here for file
Genes (70): ADAM10, ADGRG7, AMIGO1, ANKRD44, ANKS4B, BFSP2, BIRC7, BRF1, C17orf78, CAV3, CCDC77, CDC25A, CEP70, CGN, CHRNA2, COIL, CTTNBP2, CYB5R3, EIF2B3, ELAVL4, EPAS1, FBXO6, FMO2, GAPVD1, GIMAP6, GPATCH1, HAX1, HEATR4, HELLS, HERC5, HIC2, HSFX1, HYPK, IL1A, KIF11, KLK8, LINGO4, MAGEA8, MBIP, MCEE, MEMO1, MRPL30, MTHFSD, NDST4, OCIAD2, OSER1, PALD1, PDGFRB, PDZK1IP1, PHLPP1, PIK3C2G, PKD1, PPP4R3B, RPS7, SERPINI2, SLC25A25, SLC2A3, SPATS1, SRSF4, TBCB, TMEM132B, TMPRSS6, TOMM5, TRMU, UGT2B10, WFDC11, ZMAT1, ZNF318, ZNF580, ZSCAN12

Column: 1471-2164-14-110-S3.xls-Contextual_Gene_Set_TCGA-GBM-Unnamed_70
Caption: to immune systems, as the 10 most statistically significant annotations are listed in Table **3**  Additional file 3supplementary_data.xls, 3406K  Click here for file
Genes (66): ABCA5, ACO1, ADCK2, AGRP, AQP2, ARSJ, ATG4B, BTG3, C6orf89, C8orf76, CCDC121, CCDC122, CD59, CDC45, CENPW, CNGA4, COG4, COIL, CRX, CSH2, DSC1, EPS8L2, EVL, FCN2, FOXS1, HOOK2, IL21R, KIAA1549, KIF13B, KLHL23, KLRG2, LONP1, LRIF1, LRP4, MAGEC1, MAN2C1, MAP3K10, MRPL54, OR2AE1, OR2W1, OR5C1, PANX1, PPARG, PSMA4, PTGDS, PYGO1, RCBTB1, RDH8, RHOA, RIPK4, SLC28A2, SPDL1, SRPK2, SRSF9, SYVN1, TGFB1I1, TMEM126B, TMIGD2, TPGS2, TRIM33, TYRP1, VCX3A, VN1R5, ZBTB22, ZNF512B, ZNF683

Column: 1471-2164-14-110-S3.xls-Contextual_Gene_Set_TCGA-GBM-Unnamed_71
Caption: to immune systems, as the 10 most statistically significant annotations are listed in Table **3**  Additional file 3supplementary_data.xls, 3406K  Click here for file
Genes (65): AARS2, ALPI, ANAPC7, ARHGEF2, ARL5B, ATP8B2, BRINP3, C11orf58, CCKAR, CDKL3, DPP7, EMILIN3, ENAH, ERAP1, FOXC2, FOXI1, GAMT, GEMIN4, HNRNPH3, ISCA2, ITIH3, KAT7, KDM4B, LCN1, LCN15, MAGI1, MIOX, NHLRC2, NTS, OPRL1, OR10A6, OR13C4, OR6V1, P2RY1, PABPC4, PAK2, PIK3C2G, PRAC1, PSMB3, RAD51AP1, RC3H2, RNF144A, RNF146, RPL30, RSPO1, SCRN1, SCRT2, SFR1, SLAMF6, SLC39A5, SMC3, SPEM1, SUN3, TAF4, TFB2M, TIMM8A, TMEM94, TSBP1, TSPOAP1, TSPY2, TTC21A, TXNDC15, TXNDC9, YLPM1, ZNF197

Column: 1471-2164-14-110-S3.xls-Contextual_Gene_Set_TCGA-GBM-Unnamed_72
Caption: to immune systems, as the 10 most statistically significant annotations are listed in Table **3**  Additional file 3supplementary_data.xls, 3406K  Click here for file
Genes (62): ADH4, ADM2, AGO2, ANAPC4, ARL10, ASB3, ASCC1, AZU1, BLCAP, CALHM3, CC2D1A, CDCA8, CILP2, CPLANE2, CRYBB3, CXCL14, DHX33, DR1, DUSP16, ECM1, ENDOD1, FCRL2, GAPVD1, IFT140, KCNK7, KIF11, KIF4B, MAGEA8, MDH1B, MLLT1, MORC4, MRTFA, MUC5B, MYT1, NCAPD3, NCKAP5L, OPA3, OR56B4, OSGIN2, OTOF, PGLYRP4, PHOSPHO2, PIEZO1, PLCXD3, POU5F1, PRPF38B, RAD54L, RPL37, SNX12, SPNS3, SPRED1, ST6GAL2, SYNE4, TDRD5, TM9SF4, TRIM6-TRIM34, TUBA3D, TWF2, UBE2J2, UBR7, ZNF585A, ZNF786

Column: 1471-2164-14-110-S3.xls-Contextual_Gene_Set_TCGA-GBM-Unnamed_73
Caption: to immune systems, as the 10 most statistically significant annotations are listed in Table **3**  Additional file 3supplementary_data.xls, 3406K  Click here for file
Genes (65): ADSS1, APEX2, ATP5MC2, BBS1, C20orf141, CABS1, CCDC77, CCDC9, CD52, CDR2L, CEPT1, CHCHD7, CPN2, CRB3, CRYBG2, CSTF2T, CYRIB, EIF3E, ENTPD8, ESRP2, FBXO42, FBXW2, FIBIN, FMNL2, GPR137, HEG1, IGF1R, IL22, JMJD1C, KCNN3, KIF2C, KLHL22, MLLT6, MMP14, MRPL22, MRPL27, NDUFB11, NMNAT1, NOL4L, NR3C1, PCDHGC4, PDCD6, PICK1, PIGK, PRDX1, RCHY1, RFESD, RHOV, RNF144A, SELENBP1, SETD1B, SGSM2, SIPA1L2, SLC25A11, SLC30A2, SPMIP3, SRP9, SSX7, STX4, TM7SF2, TRAPPC5, TUBA3D, VPS37A, VPS39, XCL1

Column: 1471-2164-14-110-S3.xls-Contextual_Gene_Set_TCGA-GBM-Unnamed_74
Caption: to immune systems, as the 10 most statistically significant annotations are listed in Table **3**  Additional file 3supplementary_data.xls, 3406K  Click here for file
Genes (60): ABRACL, ADRB2, AFAP1L2, ATXN2L, BPNT1, C5AR1, CENPC, CITED1, CNBP, COL23A1, CTLA4, DDX43, DEFB103A, ENPP6, ENTPD1, FBXO17, FLOT2, FLYWCH2, FSHB, GABARAPL2, GABBR1, GALNT4, GALNT7, GJC1, GOLGA1, GPER1, GRTP1, HYAL1, KCNN2, LRRC41, MACROH2A2, MKRN2, NDUFB11, PABPC5, PCDHB6, PCDHGC4, PEX1, POGZ, PRSS21, RAD54L2, RAN, RANBP2, RAPSN, RFNG, RHBG, RHEX, S100PBP, SHPRH, SLF2, SMPDL3B, SPANXC, SSR4, STARD10, TACC3, TJP2, TTC39B, TULP2, ZNF319, ZNF444, ZNF708

Column: 1471-2164-14-110-S3.xls-Contextual_Gene_Set_TCGA-GBM-Unnamed_75
Caption: to immune systems, as the 10 most statistically significant annotations are listed in Table **3**  Additional file 3supplementary_data.xls, 3406K  Click here for file
Genes (62): ABCE1, ACOT6, ADAM32, AFG2B, ANKRD44, ANKRD53, APOF, ARSG, B3GNT6, BHLHA15, CDK8, CEP120, CFHR3, CILK1, DDX42, DGKB, EPN2, FOXK2, GPX2, IL27RA, IRAK1BP1, ISM2, ITGB1BP1, KIAA1549, KIR2DS1, KLK11, LAMTOR5, MAGEA8, MAP4K5, MAPT, MIEN1, MISP, MUC17, MYL9, MYT1, NFAM1, NMU, NOG, NTPCR, OPLAH, PAAF1, PBX2, PDZD4, PFDN5, PKLR, PLAAT3, RNF125, RRH, RRM2B, SEC16A, SEC61B, SENP6, SGO2, SLC12A3, SLC9D1, SOX15, SPATA13, STX12, TM4SF5, TRIT1, USP11, ZIC3

Column: 1471-2164-14-110-S3.xls-Contextual_Gene_Set_TCGA-GBM-Unnamed_76
Caption: to immune systems, as the 10 most statistically significant annotations are listed in Table **3**  Additional file 3supplementary_data.xls, 3406K  Click here for file
Genes (59): ABRACL, ACSM3, ADAMTSL5, ANGPTL4, APIP, ARID5B, ASXL2, ATXN2, BEND7, BTF3, CD300E, CD59, CDIPT, CHST12, COX19, CYP2B6, CYP2S1, FRS2, GATAD2B, GNG12, GSDMB, GSDMC, HNF1B, IL36A, INTU, IRF8, JUP, KLF12, LCE1F, METTL2B, MROH6, MRPL34, MYOCD, NDUFAF6, NMUR1, OSER1, OTOP3, P2RY4, PCDH10, PICK1, PIWIL2, PMP22, PSEN1, PTPN14, QRICH1, RALGPS2, SFN, SLC15A2, SP5, STX2, SUPT3H, THAP6, THTPA, TRPA1, TULP2, UBN1, VGLL1, ZAR1, ZNF292

Column: 1471-2164-14-110-S3.xls-Contextual_Gene_Set_TCGA-GBM-Unnamed_77
Caption: to immune systems, as the 10 most statistically significant annotations are listed in Table **3**  Additional file 3supplementary_data.xls, 3406K  Click here for file
Genes (63): ACOT6, ACYP2, ADH4, AFAP1, ARL6IP5, ASAP1, BRD4, BSPRY, CAST, CLIP2, COL1A2, DLX3, DPYSL4, DUOXA1, ELANE, FBXO42, FNBP4, GLCCI1, HBG1, HNRNPH3, HOXB4, KAT7, LBX2, MKRN2, MTA3, MYO15B, MYT1, NCSTN, NDUFB11, NIP7, NRROS, OR51I1, PCDHA3, PELI2, PHF21A, PHLPP1, PIERCE1, POLE, PRAMEF8, PSG5, PSMD11, RNF216, RPS21, SF1, SH3BP5L, SHPRH, SLCO4A1, SLMAP, SYNC, TESMIN, TFB2M, TMCO6, TNFRSF18, TOMM20L, USH1C, USP49, USP9X, WBP1L, WDR75, WNT1, ZNF33A, ZNF35, ZNF43

Column: 1471-2164-14-110-S3.xls-Contextual_Gene_Set_TCGA-GBM-Unnamed_78
Caption: to immune systems, as the 10 most statistically significant annotations are listed in Table **3**  Additional file 3supplementary_data.xls, 3406K  Click here for file
Genes (61): ADCY3, ADD1, ALOXE3, APIP, ARHGAP32, ATP5MC2, B3GALT2, BLOC1S6, C8A, CBL, CD52, CDK8, CHRNG, CLCN1, COL12A1, CPS1, CRB3, CYGB, EIF3H, ETF1, EXTL3, FCN2, HELB, HMGN4, HNF1A, ITIH3, JOSD2, KIF2C, KLK8, LRAT, LXN, MAP4K5, MND1, MRGPRF, MROH7, MSRB3, NAB2, NDUFB7, OR4L1, PMPCA, PRMT7, PSAT1, RAB38, SAMD7, SHISA4, SMARCA4, SPA17, STPG4, SUPT4H1, TDRP, UBE2T, USB1, USP24, USP26, WNT11, ZFC3H1, ZMIZ2, ZNF629, ZNF81, ZSCAN26, ZUP1

Column: 1471-2164-14-110-S3.xls-Contextual_Gene_Set_TCGA-GBM-Unnamed_79
Caption: to immune systems, as the 10 most statistically significant annotations are listed in Table **3**  Additional file 3supplementary_data.xls, 3406K  Click here for file
Genes (60): ABHD2, ACTR2, ADGRG3, APOBEC3A, ARNT, BLCAP, BLOC1S6, CABP2, CCL21, CEP85L, CFAP61, CHERP, COQ10A, CSNK1E, DCAF1, DCX, DRAM2, EIF3M, EXTL2, FGFRL1, G6PC1, GALK2, GDF3, GPRC5D, GSDMB, H2AC1, HELLS, HOXB13, LAD1, LSM6, MRPL27, MRPL34, MYCBPAP, NIPA2, NTF3, ORM1, PDE7A, POLR2A, PRDX2, PRELID3B, PREX1, RASSF5, RFESD, SCN7A, SGO2, SIAE, SLC25A25, SLC29A2, SPATS1, STAU1, SYCP1, TFDP2, TMEM26, TMEM97, TMPRSS6, TRIM29, TRIM39, TSPAN33, ZNF566, ZSCAN22

Column: 1471-2164-14-110-S3.xls-Contextual_Gene_Set_TCGA-GBM-Unnamed_80
Caption: to immune systems, as the 10 most statistically significant annotations are listed in Table **3**  Additional file 3supplementary_data.xls, 3406K  Click here for file
Genes (58): ACP1, ACSS1, ADCY6, AP3D1, ARFGAP1, ARPC1A, ART5, ASZ1, ATOH1, ATP6V1G2, B3GALT6, CALCA, CAT, CKAP2, CLDN7, CRYL1, DNAJC19, FH, FITM2, FOXG1, FOXJ3, GATAD2B, GPR107, HTATSF1, KRT3, LACRT, LCE1F, LMAN2, LSM6, MAGI1, MC5R, NANOGP8, NAV1, NR0B2, NUDT12, OGA, PAOX, PICALM, PITX3, PPP1R17, PRRC2C, RAB11B, SALL2, SENP1, SGMS2, SGSM2, SPATA3, SUV39H2, TBC1D8, TCFL5, TSBP1, TSLIG1, TYRP1, ZC3H13, ZFP30, ZNF438, ZP4, ZSWIM5

Column: 1471-2164-14-110-S3.xls-Contextual_Gene_Set_TCGA-GBM-Unnamed_81
Caption: to immune systems, as the 10 most statistically significant annotations are listed in Table **3**  Additional file 3supplementary_data.xls, 3406K  Click here for file
Genes (57): ABL2, ACBD6, C12orf42, CAP2, CDK20, CHMP2A, CKS2, CPN1, CSH2, DDX54, DHFR2, DOLK, EXOC3L4, FAM78A, FBXW4, FUZ, GLP2R, GRIN2D, HELQ, HOOK2, IBTK, IKBKG, KAT7, KIF1B, KLRK1, KRT16, LATS1, LY6K, MCPH1, MRPL15, NKX6-2, OR10J5, PALD1, PARL, PCBP4, PPP1R17, PVR, RASA2, RCN3, RHBG, RNF181, SBK1, SESN1, SPAG1, SPATA2L, TDRD10, TERT, THUMPD1, TMEM182, TNFRSF8, TRAK1, TRIM11, TTC39B, VCL, VPS4A, WNK3, ZFAND4

Column: 1471-2164-14-110-S3.xls-Contextual_Gene_Set_TCGA-GBM-Unnamed_82
Caption: to immune systems, as the 10 most statistically significant annotations are listed in Table **3**  Additional file 3supplementary_data.xls, 3406K  Click here for file
Genes (58): AADAT, AANAT, ACAA2, ACVR2B, ADARB2, ANGPT4, ARL2BP, ATP6AP1, BEND7, BICD2, BMPR2, C2orf66, C8A, CCDC32, CKAP2, COPS9, CRTC3, CYB5R2, DNAJB5, F3, FBN3, GDAP1L1, GORASP1, GPHA2, HAP1, HAUS2, HDHD3, HEATR6, IL22RA1, IQCN, ITLN1, LRRC51, MIS18A, MRPL22, MRPS16, MRPS23, NKPD1, OR1E1, PARP1, PCM1, PDCD1, PGC, RAX2, RHOXF2B, RPL37, SCGN, SEMG2, SENP1, SLC18A3, SYNE4, TBC1D24, TGM7, TRIP4, USP33, VAC14, VPS4B, YLPM1, ZNF445
